Gene lists read by software from the paper's tables and supplementary files (Rummagene). Names were converted to human gene symbols, whatever the organism studied; row order is not kept.

Genes (7): ATR, CDK4, CDK6, CDKL2, CDKL5, MAPKAPK3, SGK2
Column: 13287_2025_Article_4778.nxml-Table_3-Unnamed_4

Genes (5): FGFR4, FLT1, FLT3, FLT4, FRK
Column: 13287_2025_4778_MOESM1_ESM.xlsx-Kinase_prediction_PTK_lower-Unnamed_17

Genes (48): ARAF, ATR, BRAF, CDK10, CDK14, CDK15, CDK17, CDK2, CDK3, CDK4, CDK5, CDK6, CDK7, CDK9, CDKL1, CDKL2, CDKL5, CHEK1, CHEK2, COQ8A, DAPK2, DAPK3, MAPK1, MAPK10, MAPK14, MAPK3, MAPK7, MAPK8, MAPK9, MAPKAPK2, MAPKAPK3, PAK1, PKD1, PRKG1, PRKG2, PRKX, RAF1, ROCK1, ROCK2, RPS6KA2, RPS6KA3, RPS6KA4, RPS6KA5, RPS6KC1, RPS6KL1, SGK2, TBK1, TEX14
Column: 13287_2025_4778_MOESM1_ESM.xlsx-Kinase_prediction_STK_lower-Kinase_Name; 13287_2025_4778_MOESM1_ESM.xlsx-Kinase_prediction_STK_upper-Kinase_Name

Paper: PMC12593800
